Paper: PMC11025590
Gene lists read by software from the paper's tables and supplementary files (Rummagene). Names were converted to human gene symbols, whatever the organism studied; row order is not kept.

Column: TCMJ-36-152.nxml-Supplementary_Table_1-Gene_ID
Genes (236): ABHD14A-ACY1, AGAP4, AKAP9, AMY2B, ANKRD12, ANKRD18B, ANKRD26, ARHGAP25, ARHGEF39, ARID4A, ARPIN-AP3S2, ARRDC3, ASAH2, ASPM, ATAD2B, ATAD3C, ATRX, B3GALT9, B3GNT5, BDP1, BIVM, BIVM-ERCC5, BLTP1, BRCA2, BTBD8, C16orf46, CASP8AP2, CASZ1, CCDC18, CCDC186, CCDC66, CCDC88A, CDC42EP2, CDRT4, CENPC, CENPE, CENPF, CEP152, CEP162, CEP290, CEP295, CEP83, CEP85L, CEP97, CFAP44, CFHR1, CHURC1-FNTB, CORO7-PAM16, CREBRF, CX3CL1, DAAM1, DDTL, DEF6, DOP1A, EEA1, EFNA4-EFNA3, ESCO1, ESF1, ETAA1, EXOC3L4, FAM111B, FAM135A, FAM217B, FAM220A, FANCM, FASTKD1, FGD4, FGF7, FIGN, G2E3, GCC2, GEMIN2, GGTLC2, GLUD2, GNRH1, GOLGA4, GOLGA6L10, GOLGA6L4, GOLGA6L9, GOLGA8A, GOLGA8B, GP1BB, GPHRA, GPR135, GTF2H2C, GTF2H4, H4C16, HMGN5, IL18R1, ISY1-RAB43, JMY, KANTR, KCNA3, KCNMB3, KIAA0408, KIF18A, KIF20B, KIF21A, KIF27, KLHL24, KRT34, KTN1, LCA5, LOC102723553, LRRC58, LRRCC1, LY6G5B, MAP3K21, MBLAC2, MBNL2, MCTP1, MFSD2B, MIS18BP1, MNS1, MSS51, MT1A, MTERF2, MTHFD2L, MTMR7, MYSM1, N4BP2, N4BP2L2, NBPF26, NEDD8-MDP1, NEMF, NIPAL4, NKTR, NOTCH2NLC, NPIPA2, NPIPA5, NPIPB8, NR2C1, NR4A2, PAXBP1, PCDHGA8, PCDHGC5, PDE4D, PDGFB, PDK4, PGAP1, PHF3, PHIP, PIBF1, PIK3C2A, PNISR, POLG2, POLK, PPIG, PRPF39, PUS10, PUS7L, PYGO1, RASL12, RB1CC1, RDH5, RESF1, RGPD3, RGS2, RIF1, ROBO4, RPL17-C18orf32, RPS10-NUDT3, SACS, SAMD9, SASS6, SCHIP1, SCNN1D, SEC31B, SERPINA3, SETSIP, SGO2, SHPRH, SKIL, SLC25A36, SMC6, SPICE1, SREK1, SYCP2, SYNPO2L, TAGLN3, TEN1, TENM1, TEX15, TMEFF1, TMEM253, TMTC2, TPR, TREX1, TREX2, TRIP11, TSLP, TSPAN1, UBN2, UCHL3, UPF3B, UPK3BL1, VARS2, VPS13A, YJEFN3, ZBED6, ZBTB41, ZDHHC11, ZNF107, ZNF141, ZNF146, ZNF148, ZNF177, ZNF215, ZNF224, ZNF248, ZNF280D, ZNF292, ZNF33B, ZNF354A, ZNF354B, ZNF420, ZNF43, ZNF441, ZNF449, ZNF480, ZNF484, ZNF518A, ZNF559-ZNF177, ZNF569, ZNF600, ZNF638, ZNF667, ZNF678, ZNF700, ZNF721, ZNF724, ZNF763, ZNF782, ZNF804A, ZNF92, ZYG11A

Column: TCMJ-36-152.nxml-Supplementary_Table_1-Gene_name
Genes (236): ABHD14A-ACY1, AGAP4, AKAP9, AMY2B, ANKRD12, ANKRD18B, ANKRD26, ARHGAP25, ARHGEF39, ARID4A, ARPIN-AP3S2, ARRDC3, ASAH2, ASPM, ATAD2B, ATAD3C, ATRX, B3GALT9, B3GNT5, BDP1, BIVM, BIVM-ERCC5, BLTP1, BRCA2, BTBD8, C16orf46, CASP8AP2, CASZ1, CCDC18, CCDC186, CCDC66, CCDC88A, CDC42EP2, CDRT4, CENPC, CENPE, CENPF, CEP152, CEP162, CEP290, CEP295, CEP83, CEP85L, CEP97, CFAP44, CFHR1, CHURC1-FNTB, CORO7-PAM16, CREBRF, CX3CL1, DAAM1, DDTL, DEF6, DOP1A, EEA1, ESCO1, ESF1, ETAA1, EXOC3L4, FAM111B, FAM135A, FAM217B, FAM220A, FANCM, FASTKD1, FGD4, FGF7, FIGN, G2E3, GCC2, GEMIN2, GGTLC2, GLUD2, GNRH1, GOLGA4, GOLGA6L10, GOLGA6L4, GOLGA6L9, GOLGA8A, GOLGA8B, GP1BB, GPHRA, GPR135, GTF2H2C, GTF2H4, HMGN5, IL18R1, ISY1-RAB43, JMY, KANTR, KCNA3, KCNMB3, KIAA0408, KIF18A, KIF20B, KIF21A, KIF27, KLHL24, KRT34, KTN1, LCA5, LRRC58, LRRCC1, LY6G5B, MAP3K21, MBLAC2, MBNL2, MCTP1, MFSD2B, MIS18BP1, MNS1, MSL3B, MSS51, MT1A, MTERF2, MTHFD2L, MTMR7, MYSM1, N4BP2, N4BP2L2, NBPF26, NEDD8-MDP1, NEMF, NIPAL4, NKTR, NOTCH2NLC, NPIPA2, NPIPA5, NPIPB8, NR2C1, NR4A2, PAXBP1, PCDHGA8, PCDHGC5, PDE4D, PDGFB, PDK4, PGAP1, PHF3, PHIP, PIBF1, PIK3C2A, PNISR, POLG2, POLK, PPIG, PRPF39, PUS10, PUS7L, PYGO1, RASL12, RB1CC1, RDH5, RESF1, RGPD3, RGS2, RIF1, ROBO4, RPL17-C18orf32, RPS10-NUDT3, SACS, SAMD9, SASS6, SCHIP1, SCNN1D, SEC31B, SERPINA3, SETSIP, SGO2, SHPRH, SKIL, SLC25A36, SMC6, SPICE1, SREK1, SYCP2, SYNPO2L, TAGLN3, TBCE, TEN1, TENM1, TEX15, TMEFF1, TMEM253, TMTC2, TPR, TREX1, TREX2, TRIP11, TSLP, TSPAN1, UBN2, UCHL3, UPF3B, UPK3BL1, VARS2, VPS13A, YJEFN3, ZBED6, ZBTB41, ZDHHC11, ZNF107, ZNF117, ZNF141, ZNF146, ZNF148, ZNF177, ZNF215, ZNF224, ZNF248, ZNF280D, ZNF292, ZNF33B, ZNF354A, ZNF354B, ZNF420, ZNF43, ZNF441, ZNF449, ZNF480, ZNF484, ZNF518A, ZNF559-ZNF177, ZNF569, ZNF600, ZNF638, ZNF667, ZNF678, ZNF700, ZNF721, ZNF724, ZNF763, ZNF782, ZNF804A, ZNF92, ZYG11A
